Paper: PMC11176695
Gene lists read by software from the paper's tables and supplementary files (Rummagene). Names were converted to human gene symbols, whatever the organism studied; row order is not kept.

Column: bjgpopen-7-0009.nxml-Table_2-Participant_ID
Genes (8): ATP5PF, F10, F2, F3, F5, F7, F8, F9
